Paper: PMC11832877
Source: Rummagene, which extracts columns of genes from supplementary tables. Genes are given as human symbols even where the study used another organism, and not in the table's order.

Column: 12672_2025_1955_MOESM3_ESM.docx-0-Stemness_related_genes
Genes (38): ASCL2, BCL9, BMP7, CDX2, CUL4A, FGF10, GATA2, HES1, HNF1B, KIT, KLF10, LBH, LDB1, LDB2, LIG4, LRP5, MYC, NANOG, NOG, NR2E1, PAX2, PAX8, POU5F1, RAF1, RBPJ, REST, SFRP1, SIX2, SKI, SOX2, SOX4, SOX9, SPI1, TAF5L, TAF6L, TP63, VPS72, WNT7A

Column: 12672_2025_1955_MOESM3_ESM.docx-0-Stemness_related_genes_1
Genes (39): ABCB1, ACE, AGO3, ARIH2, ATXN1L, CCNE1, CD34, CDK12, CDK13, CITED1, CTC1, EIF2AK2, EPCAM, ESRRB, ETV6, FBLN1, FERMT1, FERMT2, FGF2, GSK3B, H1-8, HES5, HNRNPU, HSPA9, JAG1, N4BP2L2, NELFB, NFE2L2, NOTCH1, PRICKLE1, STAT3, TCF15, TRIM6, WNT3A, WNT9B, YAP1, YTHDF2, ZFP36L2, ZHX2

Column: 12672_2025_1955_MOESM3_ESM.docx-0-Stemness_related_genes_2
Genes (27): GBA1, GJA1, HMGA2, HMGB2, KAT7, KDF1, KDM1A, KITLG, LTBP3, MECOM, NES, NF2, NKAP, OVOL1, OVOL2, PDCD2, PIM1, PTPRC, RNF43, RUNX1, SART3, SFRP2, SIRT6, SNAI2, SOX11, SOX17, SOX18

Column: 12672_2025_1955_MOESM3_ESM.docx-0-Stemness_related_genes_3
Genes (39): ABL1, BATF, CDK2AP2, CDK6, CUL3, ERCC2, EVI2B, EXT1, FOXC1, HOXB4, ITCH, LMBR1L, MEOX1, METTL3, MLLT3, OSM, PRKDC, PUS7, SETD1A, SP7, SRF, TAL1, TBX3, TERT, THPO, TP53, TRIM71, UFL1, VEGFC, WNT1, WNT10B, WNT2B, WNT3, WNT5A, WNT7B, XRCC5, YJEFN3, ZFP36L1, ZNRF3

Column: 12672_2025_1955_MOESM3_ESM.docx-0-Stemness_related_genes_4
Genes (39): CNOT1, CNOT2, CNOT3, DHX36, ELAVL1, FZD7, GATA4, GATA6, GNL3, ING2, KAT2A, KDM2B, KDM3A, LOXL2, MTCH2, NAP1L2, NCOA3, NKX2-5, NODAL, NUDT21, PAFAH1B1, POFUT3, PRDM14, PRDM15, PTN, PWP1, RBM24, SAV1, SMO, SMYD5, SOX5, SOX6, TACSTD2, TBX5, TEAD4, TGFB2, TIAL1, WWTR1, ZBTB16

Column: 12672_2025_1955_MOESM3_ESM.docx-0-Stemness_related_genes_5
Genes (39): ACVR1, ALDH1A2, ALX1, ANXA6, ASPM, BMP4, BMPR1A, CDC42, CDH2, CITED2, CORO1C, CTNNB1, CYP26C1, DLL1, DNMT3L, EDN1, EDN3, EDNRA, EDNRB, EEF1AKMT4-ECE2, EFNB1, ELL3, FANCC, FANCD2, FOXO1, FOXO3, HOOK3, IGF2BP1, MCPH1, MMP24, PCM1, PROX1, PRRX1, SRRT, SS18, WDR43, ZC3H13, ZNF322, ZNF706

Column: 12672_2025_1955_MOESM3_ESM.docx-0-Stemness_related_genes_6
Genes (37): ARB2A, EOMES, EPOP, ERBB4, ESR1, FBXL17, FGF19, FGFR2, FN1, FOLR1, FOXA1, FOXC2, FOXO4, FRZB, FZD1, GBX2, GDNF, GPM6A, GSC, HAND2, HESX1, HIF1A, HOXA7, HTR2B, ISL1, JARID2, KBTBD8, KDM4C, KLHL12, LAMA5, LIF, LIN28A, LRP6, MAPK1, MAPK3, MEF2C, METTL5

Column: 12672_2025_1955_MOESM3_ESM.docx-0-Stemness_related_genes_7
Genes (39): MSI2, MSX1, MSX2, MTF2, NOLC1, NRG1, NRP1, NRP2, NRTN, NSUN2, OCIAD1, OSR1, OTUD5, PDCD6, PDGFRA, PDX1, PEF1, PHACTR4, PHF19, PHF5A, PHOX2B, PITX2, PSMD11, PUM1, RADIL, RDH10, RET, RUNX2, SEMA3A, SEMA3B, SEMA3C, SEMA3D, SEMA3E, SEMA3F, SEMA3G, SEMA4A, SEMA4B, SEMA4C, SEMA4D

Column: 12672_2025_1955_MOESM3_ESM.docx-0-Stemness_related_genes_8
Genes (33): BCL11B, CCR2, GAS6, GPLD1, JAM2, JAM3, SEMA4F, SEMA4G, SEMA5A, SEMA5B, SEMA6A, SEMA6B, SEMA6C, SEMA6D, SEMA7A, SETD2, SETD6, SHC4, SHH, SIX1, SLC4A11, SMAD4, SOX10, SOX21, SOX8, TAPT1, TBX1, TCOF1, TEAD2, TWIST1, WNT10A, WNT8A, ZNF281
